Gene lists read by software from the paper's tables and supplementary files (Rummagene). Names were converted to human gene symbols, whatever the organism studied; row order is not kept.

Genes (14): CXCL1, PPBP, CXCL13, CXCL5, PF4, CXCL17, CXCL8, CXCL2, CXCL10, CXCL14, CXCL16, CXCL9, CXCL6, CXCL3
Column: 12920_2022_Article_1246.nxml--CXC
Caption: was used to obtain the top five correlated genes for each CXC chemokine (Table **2**)  The top 5 significant genes correlated with CXC chemokines in PDACCXCL1CXCL3CXCL4CXCL5CXCL6CXCL8CXCL9CXCL10CXCL13CXCL14CXCL16CXCL17

Genes (12): CXCL9, CXCL3, CXCL6, CXCL10, CXCL8, CXCL5, CXCL13, CXCL14, PF4, CXCL1, CXCL16, CXCL17
Column: 12920_2022_Article_1246.nxml--CXC_chemokines

Paper: PMC9040222
